Source: Rummagene, which extracts columns of genes from supplementary tables. Genes are given as human symbols even where the study used another organism, and not in the table's order.

Genes (5): CLIC1, C6orf47, GPANK1, BAG6, PRB3
Column: 973206300211191.nxml-Table_1-Group

Paper: PMC12357682
